Paper: PMC11106458
Source: Rummagene, which extracts columns of genes from supplementary tables. Genes are given as human symbols even where the study used another organism, and not in the table's order.

Column: Table_3.xlsx-clusters-Unnamed_6
Genes (220): TK1, RUNX3, CXCR4, TLR2, DPP4, IL2RB, IL6R, IL2, ITGAX, KLRC1, IL18, GLG1, IL18RAP, FYN, GZMK, PASK, CCR8, GZMH, CD7, F5, IRF4, GZMB, GZMA, TGFB3, IL32, STAT4, CHI3L2, IL18R1, RORC, BAX, CXCR5, LGALS1, CNOT2, SPP1, HAVCR2, HLA-DPB1, CCR5, IKZF2, IL2RA, BIN2, IER5, TRIB2, SPOCK2, CD300A, KLRB1, ITGAL, TNF, CD3G, CD9, GZMM, UBE2C, TNFSF10, EOMES, LIF, ZBTB16, CD48, CCNB1, CCR7, CCR9, NAMPT, HLA-DRA, NINJ2, APOBEC3G, CCR6, NCR3, HLA-DPA1, ITGAE, IL12RB2, SELL, AURKB, CD3D, STAT5A, CD8A, CASP3, ZBED2, CCL3, PRF1, GNLY, TXK, SELPLG, HLA-DQB1, GIMAP5, IFNGR1, DUSP1, PMCH, ZAP70, TNFRSF25, LAP3, JUN, PDCD1, TCF7, PIK3IP1, PTTG2, MYO18A, BCL6, IL12A, LTA, HLA-DRB3, CCND2, CCL5, ENTPD1, STAT6, CD44, TNFRSF1B, CX3CR1, CD8B, LGALS3, CD27, CCR10, CD3E, LAT2, TLR9, PYCR1, EGR3, GIMAP7, FOXO1, MYC, IER3, ITGA4, CD70, LCK, CBLB, HLA-DMB, TRAT1, PECAM1, HLA-A, LAG3, OAS1, CXCR3, GAPDH, GATA3, BCL11B, BCL2, TNFRSF4, NT5E, FOXP1, LEF1, ITGB2, BTLA, CD6, TYMS, CD4, TSPAN32, TNFRSF9, CCL20, IL12RB1, IL7R, FOSL1, DUSP2, GIMAP2, NKG7, SLAMF1, KLRK1, CCR4, TOP2A, CTSW, PRDM1, IRF8, ICAM1, B3GAT1, CCL4, ARL4C, SEMA7A, CCR2, CD2, EGR1, IL1R2, HMMR, KLRF1, TIGIT, ICOS, CCL2, JUNB, CD244, VNN2, IL23R, RORA, TNFRSF18, STAT3, HLA-DMA, CD274, CST7, CD52, HLA-C, NCOR2, IL4R, CD5, S1PR1, CXCL13, TBX21, LAT, ITGAM, LTB, CD40LG, FOXP3, FAS, ANXA5, LAIR2, DUSP4, IL15RA, HLA-DQA1, CD69, FOSB, FASLG, STAT1, CXCR6, CTLA4, BTG1, KLRG1, IL15, ITK, IFNG, CLEC2D, PTGDR2, HMGB2, CD247, FOXO3, CCR1, TGFB1, IL22

Column: Table_3.xlsx-clusters-Unnamed_14
Genes (168): IRF4, TYMS, GLG1, CD44, KLRB1, CD300A, CCL5, BIN2, RUNX3, CCL4, IL18R1, IL32, F5, FOSL1, HLA-DRA, TSPAN32, BCL11B, GZMA, PRDM1, FOXO1, TIGIT, BTLA, HLA-DQA1, ZAP70, IER3, PDCD1, NKG7, CD48, GIMAP7, CCL20, IL12RB2, CXCL13, EGR1, LAG3, TNFRSF1B, GZMK, PRF1, OAS1, CD69, IL23R, PTGDR2, AURKB, LAP3, EGR3, LTB, FOSB, BCL6, CCR10, FOXP1, CCR7, IKZF2, TNFRSF9, GIMAP5, CCR8, IFNG, CTSW, GAPDH, IL7R, NCOR2, ITGAM, TNF, FASLG, IL2, IL6R, TCF7, APOBEC3G, CD2, IL2RA, SPOCK2, MYO18A, PMCH, CXCR6, CD247, IL15RA, CXCR5, TNFRSF4, IL1R2, DPP4, DUSP2, CCND2, CD40LG, GZMH, ARL4C, SELPLG, HLA-DQB1, ANXA5, NINJ2, LTA, RORC, ENTPD1, HAVCR2, CCR1, JUNB, CD274, FOXO3, LAIR2, CCR5, HLA-DPA1, TGFB3, MYC, HLA-DMB, IER5, LAT, DUSP1, B3GAT1, BCL2, GATA3, RORA, S1PR1, LAT2, CBLB, TNFRSF25, LGALS3, HLA-DRB3, CCL3, CD6, FOXP3, CCNB1, STAT1, CLEC2D, TRAT1, VNN2, EOMES, TOP2A, CD52, IL18RAP, LGALS1, PTTG2, ICOS, CTLA4, GZMM, DUSP4, LIF, CST7, CNOT2, TNFRSF8, CD3D, CXCR4, PASK, TXK, LEF1, SEMA7A, LRRC32, PIK3IP1, LCK, BTG1, SLAMF1, JUN, IL2RB, NAMPT, TNFRSF18, ITGB2, HLA-DMA, CASP3, HLA-DPB1, CCR2, CXCR3, CCR6, ICAM1, ITGAE, IL4R, STAT3, SELL, CD4, CD3G, STAT4, CD3E, IRF8

Column: Table_4.xlsx-Upregulated_late_vs_early-Supplementary_table_4_Differentially_expressed_genes
Genes (13): LEF1, PIK3IP1, CCR7, BTG1, SELL, ITGAE, ITK, TCF7, DUSP2, NAMPT, CD44, IL7R, MYC

Column: Table_4.xlsx-Upregulated_late_vs_early-Unnamed_3
Genes (7): NAMPT, GZMM, GZMA, CD7, CHI3L2, PASK, CD2

Column: Table_4.xlsx-Upregulated_late_vs_early-Unnamed_18
Genes (28): NAMPT, IKZF2, BCL6, CBLB, F5, IFNGR1, BAX, IFNG, CHI3L2, ITK, GNLY, LAIR2, HAVCR2, IL4R, LAP3, S1PR1, RUNX3, GLG1, PDCD1, KLRK1, CTSW, CCNB1, TSPAN32, DUSP2, LIF, CD274, IL18RAP, CCND2

Column: Table_4.xlsx-Upregulated_late_vs_early-Unnamed_21
Genes (7): NAMPT, GZMA, LEF1, CCR7, IL7R, SELL, PIK3IP1

Column: Table_4.xlsx-Upregulated_late_vs_early-Unnamed_24
Genes (6): RUNX3, NAMPT, CD44, DUSP2, LGALS1, BTG1

Column: Table_4.xlsx-Upregulated_late_vs_early-Unnamed_27
Genes (5): NAMPT, BTG1, CCL4, LGALS1, KLRB1

Column: Table_4.xlsx-Upregulated_late_vs_early-Unnamed_39
Genes (7): NAMPT, DUSP4, RUNX3, CTLA4, CST7, LGALS1, BTG1

Column: Table_4.xlsx-Downregulated_late_vs_early-Supplementary_table_3_Differentially_expressed_genes
Genes (21): APOBEC3G, LTB, STAT1, GZMK, HLA-DPB1, CD69, ITGA4, TNFSF10, CD48, SELPLG, NCOR2, CCR6, CXCR3, TNF, LGALS3, NKG7, BCL2, IL32, LTA, SPOCK2, TNFRSF4

Column: Table_4.xlsx-Downregulated_late_vs_early-Unnamed_3
Genes (16): TNFRSF1B, BCL2, PRDM1, IL2RB, FOSB, CTLA4, STAT4, ITGA4, CD48, SELPLG, HLA-DPB1, TNFSF10, KLRB1, CD69, DUSP1, EGR1

Column: Table_4.xlsx-Downregulated_late_vs_early-Unnamed_6
Genes (8): CD48, SELPLG, KLRB1, TNFSF10, IL32, ITGA4, CD69, LTB

Column: Table_4.xlsx-Downregulated_late_vs_early-Unnamed_12
Genes (5): NCOR2, CD3E, LTB, CD69, ITGA4

Column: Table_4.xlsx-Downregulated_late_vs_early-Unnamed_15
Genes (10): CD4, ITGA4, CD247, LCK, CD27, SELPLG, CD3G, NCOR2, CD7, LTB

Column: Table_4.xlsx-Downregulated_late_vs_early-Unnamed_18
Genes (21): LTA, IL15RA, CNOT2, STAT1, FOXO3, PECAM1, GZMH, HLA-DPA1, ITGAE, CLEC2D, HLA-DRB3, GIMAP2, IL12RB1, GZMM, DPP4, CASP3, GIMAP5, OAS1, TNFRSF18, VNN2, ICAM1

Column: Table_4.xlsx-Downregulated_late_vs_early-Unnamed_21
Genes (8): LGALS1, SELPLG, IL32, TNFRSF4, ANXA5, TNF, KLRB1, DUSP1

Column: Table_4.xlsx-Downregulated_late_vs_early-Unnamed_24
Genes (29): CCR7, BCL2, LCK, SELPLG, LAT, GIMAP7, STAT1, LTB, GZMM, BCL11B, ITGA4, GIMAP5, SPOCK2, NCOR2, TRAT1, CD69, KLRG1, TNFSF10, FYN, CD3G, NKG7, CCR2, CD4, ITGB2, CD27, PRF1, CCR5, CCND2, TCF7

Column: Table_4.xlsx-Downregulated_late_vs_early-Unnamed_27
Genes (11): HLA-DQB1, ARL4C, CCR5, ZAP70, FYN, CD6, LTB, CD3E, GZMK, CD27, NCOR2

Column: Table_4.xlsx-Downregulated_late_vs_early-Unnamed_33
Genes (8): CXCR3, HLA-DRA, ANXA5, TOP2A, PDCD1, LAT, CD4, CD3G

Column: Table_4.xlsx-Downregulated_late_vs_early-Unnamed_36
Genes (12): CD69, CD4, LTB, NCOR2, CD3E, SELPLG, CD3G, LCK, LAT, SPOCK2, GAPDH, CD7

Column: Table_4.xlsx-Downregulated_late_vs_early-Unnamed_39
Genes (19): CCR6, NCOR2, ARL4C, TCF7, HLA-DRB3, FYN, STAT5A, CD3G, KLRB1, CD69, HLA-DQB1, LTB, HLA-DRA, LEF1, CD48, ZAP70, TNFRSF25, CD7, SELL

Column: Table_4.xlsx-Upregulated_PE_vs_late_norm-Supplementary_table_3_Differentially_expressed_genes
Genes (12): STAT1, APOBEC3G, TNFRSF4, CXCR3, NKG7, HLA-DPB1, TNFSF10, CST7, CCL5, GZMH, LGALS1, LGALS3

Column: Table_4.xlsx-Upregulated_PE_vs_late_norm-Unnamed_3
Genes (6): TNFSF10, FOSB, BTG1, EGR1, JUN, DUSP1

Column: Table_4.xlsx-Upregulated_PE_vs_late_norm-Unnamed_18
Genes (31): BCL6, F5, LAIR2, GZMH, PRF1, GIMAP2, OAS1, PYCR1, HLA-DQB1, CXCR5, TYMS, TSPAN32, FOXO3, TOP2A, APOBEC3G, CD274, ICAM1, CD8A, BTLA, ITGAE, TNFRSF18, CLEC2D, CCR6, LIF, IRF4, IL15RA, IL18R1, IL22, IL12RB1, LAT, GZMM

Column: Table_4.xlsx-Upregulated_PE_vs_late_norm-Unnamed_24
Genes (15): LCK, SELPLG, CD3G, LGALS3, GIMAP5, NKG7, TNFSF10, BCL2, OAS1, GIMAP7, TRAT1, DUSP1, CCR2, PRF1, IER3

Column: Table_4.xlsx-Upregulated_PE_vs_late_norm-Unnamed_39
Genes (18): CD7, GATA3, IL2RA, TNFRSF4, CD69, DUSP1, OAS1, NCOR2, TNFRSF25, SPOCK2, TIGIT, JUN, STAT1, LTA, CCR5, LGALS3, PDCD1, HLA-DQB1

Column: Table_4.xlsx-Downgulated_PE_vs_late_norm-Supplementary_table_3_Differentially_expressed_genes
Genes (14): BCL11B, LEF1, GIMAP7, NAMPT, MYC, TRIB2, PIK3IP1, CNOT2, FOXO1, S1PR1, TCF7, CCR7, ICOS, SELL

Column: Table_4.xlsx-Downgulated_PE_vs_late_norm-Unnamed_3
Genes (11): CD247, GIMAP7, GZMA, FYN, CD3G, ITGB2, CCND2, SPOCK2, GZMM, ANXA5, CD2

Column: Table_4.xlsx-Downgulated_PE_vs_late_norm-Unnamed_18
Genes (19): MYC, NAMPT, CXCR3, KLRB1, LAP3, HMGB2, TXK, LGALS3, STAT5A, TGFB1, IL4R, GATA3, STAT3, TNFRSF4, FOXP1, CCNB1, CD27, GNLY, PDCD1

Column: Table_4.xlsx-Downgulated_PE_vs_late_norm-Unnamed_27
Genes (6): CD69, CCL4, CXCR4, DUSP2, PIK3IP1, HLA-DRB3

Column: Table_4.xlsx-UP_in_PE_Treg_subcluster-Unnamed_12
Genes (13): JUN, CD69, GATA3, ZAP70, CD3E, ICOS, NCOR2, TNFRSF4, SPOCK2, OAS1, TNFRSF25, FYN, HLA-DQB1
